Gene lists read by software from the paper's tables and supplementary files (Rummagene). Names were converted to human gene symbols, whatever the organism studied; row order is not kept.

Genes (8): NPPB NDUFB6 BEST1 ARCN1 ARSA CRP CAD CCS
Column: rbccv-35-06-0897.nxml--Abbreviations_acronyms_symbols
Caption: ACEIACSARBASABMIBNPCaCABGCADCCSCICOPDCRPCSHA

Paper: PMC7731848
